Gene lists read by software from the paper's tables and supplementary files (Rummagene). Names were converted to human gene symbols, whatever the organism studied; row order is not kept.

Genes (7): ALKBH5 EPRS1 FTO IGF2BP3 METTL14 METTL3 WTAP
Column: 10020_2024_985_MOESM1_ESM.docx-1-Gene

Paper: PMC11562098
